Gene lists read by software from the paper's tables and supplementary files (Rummagene). Names were converted to human gene symbols, whatever the organism studied; row order is not kept.

Genes (6): CLIC1 BAG6 GPANK1 MSH5 PRB3 C6orf47
Column: ABB2021-6654377.nxml--Position_number
Caption: results described in this chapter and test data are presented in Tables 1 and **2**  Data from analysis and tests for the gantryG1G2G3G4G5G6G7G8G9

Paper: PMC7850844
